Paper: PMC3628185
Gene lists read by software from the paper's tables and supplementary files (Rummagene). Names were converted to human gene symbols, whatever the organism studied; row order is not kept.

Column: MI2013-931562.nxml--Unnamed_0
Caption: and exudates on day 0: IP-10, lymphotactin, MIP-2, MCP-3, MCP-5, SCF, TIMP-1, and VEGF-A. **Table 2**  Concentrations of inflammatory mediators in exudates and plasma at basal condition in vivoIP-10lymphotactinMIP-2MCP-3MCP-5SCFTIMP-1VEGF-A
Genes (5): XCL1, CCL7, TIMP1, CXCL10, KITLG
